Source: Rummagene, which extracts columns of genes from supplementary tables. Genes are given as human symbols even where the study used another organism, and not in the table's order.

Genes (22): CRX PRPH2 CDHR1 RAX2 PDE6H RPGRIP1 OPN1MW TTLL5 KCNV2 PITPNM3 PROM1 POC1B RAB28 CNGA3 PDE6C CNGB3 UNC119 RIMS1 GUCY2D CEP78 CERKL SEMA4A
Column: bjophthalmol-2018-313278.nxml--Classification_and_inheritance_pattern
Caption: To date, mutations in 32 genes are reported to cause COD or CORD (**table 1**)  Summary of the identified disease-causing genes in progressive cone and cone-rod dystrophyProgressive c one d ystrophy (COD)Autosomal recessiveCNGB3PDE6CPDE6HX linkedOPN1MWProgressive cone-rod dystrophy (CORD)Autosomal dominantCRXGUCY2DPITPNM3PROM1PRPH2RAX2RIMS1UNC119C21ORF2C8ORF37CDHR1CEP78CERKLKCNV2POC1BRAB28RPGRIP1SEMA4ATTLL5BothCNGA3

Paper: PMC6709772
